Paper: PMC9241521
Source: Rummagene, which extracts columns of genes from supplementary tables. Genes are given as human symbols even where the study used another organism, and not in the table's order.

Column: msphere.00159-22-s0009.xlsx-Supp_Table_3A-Supplemental_Table_3A_Uganda_Mtb_RSTR_DEG_FDR_0_2
Genes (259): ABCA1 ABCE1 ACACB ACSS1 ADA ADAMDEC1 ADAMTS1 ADARB1 ADGRE2 AEN AKAP1 AKAP13 AKT1 AKT3 ALPK1 AMD1 ANKRD36 ANKRD44 ANPEP APOL4 ARAF ARAP1 ARHGAP15 ARL6IP1 B4GALT1 BTN2A2 C11orf65 C2CD5 CAAP1 CACUL1 CALHM6 CANT1 CCDC125 CD2BP2 CD300E CDCA7L CDR2 CEP164 CERKL CFP CHST7 CIITA CLCF1 CLEC6A CLNS1A CNBP COPB1 CRAMP1 CRCP CRTC2 CSF1R CST3 CTNNB1 CUL3 CUX1 CXCL9 CYB5R3 DDX10 DDX51 DENND1C DEXI DNAJC3 DTX2 DUSP2 EBF1 EGFL8 EIF3E EPB41L3 ERGIC1 ETAA1 EXOC8 FAF1 FBLN5 FBXO4 FCAMR FCAR FCGR1A FGD4 FMO5 FOXO3 GAB2 GALK2 GCNT1 GEMIN5 GEMIN6 GINM1 GJA9 GJC2 GNA12 GPALPP1 GPR107 GPR18 GPSM3 GRB2 GSTK1 GTPBP8 HDAC6 HECA HMGN5 HNRNPM HS3ST1 HYAL3 IFNG IFRD2 IKBKB IL2 IL33R IRF1 IRF8 KBTBD2 KDELR1 KIFBP KIFC3 KLHL29 LCP1 LEPROTL1 LIMS1 LINGO2 MAD2L1BP MARK4 METTL3 MIDN MLLT6 MMAB MPHOSPH9 MRPL1 MSL1 MSRB1 MTAP MTHFR MTMR3 MTO1 MXD1 MYBBP1A MYO18A NARS2 NEDD4L NEK5 NFIL3 NFKBIE NFX1 NLRP3 NLRP6 NOL4L NOL8 NOP56 NPIPA1 NR4A2 NRF1 NUDT11 NUP210 OSBPL3 OSBPL8 OXSR1 P2RY13 PAPSS2 PEF1 PEX6 PHC2 PHF2 PIK3CD PNKD PNRC1 POLDIP3 POLR3E PPP2CA PPP2R3C PTCD3 PTPN9 PTTG1IP QRSL1 RAB13 RAB3C RAB5A RASGRP1 RGS16 RNASEH2B RNF145 RNF166 RNF6 RP2 RPUSD3 RRP15 RUFY1 S100A8 SAMSN1 SARNP SEC62 SECTM1 SELPLG SERINC1 SETSIP SF3A3 SFXN2 SH2D3A SH2D4A SH3GLB1 SIGLEC5 SLAMF8 SLC39A1 SLC44A1 SLC46A1 SMARCB1 SPEN SSBP4 ST3GAL1 ST3GAL2 STRIP2 SUMO1 SUSD3 SYF2 TAOK3 TBC1D31 TBK1 TBKBP1 TET2 TFAP4 THADA THEM6 THNSL1 TIMP1 TJP1 TMEM109 TMEM167B TMEM52B TNFAIP3 TNFRSF1B TRAF3 TRMT10B TSEN54 TSPAN3 TUBGCP6 UMPS URB1 USB1 UTP4 VAV2 VCAN VCPIP1 VPS36 VWA8 WBP1L WDR3 XPO4 YLPM1 YTHDC2 ZBTB17 ZC3H15 ZNF184 ZNF251 ZNF266 ZNF280D ZNF331 ZNF518A ZNF75A ZNF780B ZNRF2 ZSWIM4 ZZZ3

Column: msphere.00159-22-s0009.xlsx-Supp_Table_3B-Supplemental_Table_3B_South_Africa_Mtb_RSTR_DEG_FDR_0_2
Genes (5): GANAB GET3 MRPL54 MTUS2 STAU2
